Paper: PMC7545140 (part 3 of 3)
Gene lists read by software from the paper's tables and supplementary files (Rummagene). Names were converted to human gene symbols, whatever the organism studied; row order is not kept.

Column: supp_gr.252106.119_Supplemental_Table_S5.xlsx-Supplemental_Table_S5-Unnamed_24
Caption: Supplemental Material
Genes (2288): FIGNL1, ENOX1, CHEK2, PWP2, THSD4, ABCC6, BTBD9, DOCK9, MTMR2, PDE4DIP, NUP98, KIF26B, MLLT1, APP, RIN3, DDR2, URI1, WNT2B, FKBP1B, DNAAF4, ARHGEF15, CTSF, ZNF527, BFSP1, DUSP21, TIMM23B, ZNF223, TSPAN18, DAAM2, NTAQ1, BICD1, PPP2R2B, CHODL, SPATA13, ZNF207, BTN2A2, FAM135B, COL14A1, CPS1, RP1L1, CWF19L1, MLIP, VN1R4, POLQ, STX8, SMIM18, INVS, ZFAND2A, H4C8, MKNK2, TAF15, COL3A1, IL1RAPL1, CCDC50, NDRG2, PRH1, PICALM, DDX4, ING5, MAP2K5, RWDD2B, ULK4, YLPM1, PPP1R9A, CATSPERG, NBEA, CFAP47, SH3BP2, RCL1, ARHGAP22, PLEKHJ1, GUCY1A2, TRIM37, PTPN9, PSMD1, WNT6, CDH4, KIF23, HLF, TOX, FSTL5, ADAMTS4, CUL2, RMDN2, RBM23, B4GALT4, MYH10, LRRC4C, TSHZ2, ARMC1, KCNIP4, EFHC2, HNF4G, XPNPEP3, PPFIBP1, IQUB, SLC12A6, EXOC4, TOGARAM1, GLRB, VPS25, VIPR1, SLC8A1, MAN1A1, HIPK1, OBI1, RNF8, MLLT3, ELF1, PPP6R2, SHISA6, FN1, CPNE4, ZNF846, IKZF2, ZKSCAN4, ZMYM3, TG, FOXN3, ALKBH6, ZNF260, CMIP, NINJ2, DLGAP4, CNTNAP4, FETUB, RTF1, TTN, TGFBR3, TFDP2, SATB2, NTN1, NOTCH3, XRCC6, AFG2A, NBAS, ZNF780B, CAMK1D, WDR70, TULP3, MKKS, SLC35F3, ZNF205, N4BP2L2, IFT88, FRMPD4, COBL, SERPINB5, SPPL2A, XKR3, STK3, WNT5B, YAF2, SGSM1, TYRO3, HPS4, ZNF71, PRSS1, IL36R, SPATS2L, CAB39L, TACO1, SMIM31, COX7C, C2CD5, KDM1A, ACSBG1, KIRREL1, ERBB4, CRB1, SLC44A5, STK26, ZNF595, GAPDH, MEMO1, ZYX, LDAH, BCAR3, WT1, CLEC9A, HNF4A, SORL1, MAML3, RIMBP2, EPHA4, CRH, CNTNAP5, MCM9, GRID2, RALGAPA1, YIPF7, NRG3, GFRA1, GRID1, PAX5, ELOVL5, STARD7, MEF2A, DLGAP2, BRD8, BRINP3, KMT2A, ATP5PF, HIPK3, CD5L, SVIL, GRIA1, KCNIP3, RDH12, GRAMD1C, RGS6, RTN3, ATXN2, LY75, WDTC1, IFT140, ZNF536, ZNF563, FAM168A, KLRC4-KLRK1, USP42, PPP5C, SNX29, LMNB2, TMEM123, TTC7A, CTCF, WNT3, MYLK, CUL9, RXFP1, OAF, GLP2R, GDF7, AKAP13, GLG1, RFTN2, KANK4, RHOT1, RUNX1T1, HERC3, MAN1A2, TMPRSS15, LRP1B, GPR158, CASK, PIP4P2, OR51B5, BCAT1, HTT, ZNF614, DOCK3, LCOR, INO80D, CTNND1, PRR3, FTO, PPARG, ABLIM2, BMPR1A, SMAD4, IGSF5, SOCS6, IAPP, UBLCP1, TAF3, GABRA4, ZNF497, CC2D2A, PDE1C, USP17L26, ZC3H3, PSPC1, HMBOX1, KCP, FBXO15, ARHGAP26, ZFP36L2, PDE6B, MERTK, INSR, EEFSEC, RLN2, MAP3K8, ATPAF2, MYH11, IRF5, SETBP1, HRG, PPP1R37, ZMAT4, ADIPOR2, RUBCNL, DNAI2, CNTN1, BRMS1, BCAR1, PPM1H, PRKN, WDR43, FANCA, MAP3K7CL, GLT1D1, ZNF263, PPEF1, USP14, TNS3, DAB1, MINDY4, ICOSLG, PAPPA2, TRIM2, PIK3CG, TMEM192, XBP1, WNT7B, BCL9, ZBTB24, UXS1, NEURL3, HOXA10, PALM2AKAP2, TNN, EGFLAM, ADAMTS2, SART1, TMTC4, MAP3K3, GALNT7, RMND1, CDC42SE2, DACT3, SPIDR, HOOK3, INSL4, BTRC, ZNF773, SPAG16, WDR3, SOX5, YEATS2, BCKDHB, RUNX1, CDH13, PRKG2, NRIP1, DNAJC27, MDFI, MYO10, AP3D1, EFTUD2, DIS3L2, DCDC2, CCDC85A, LRRTM3, CEP76, ZBTB38, LHX8, NCOR1, ACBD6, PITPNM2, RCBTB2, APTX, TMEM44, KCTD2, CELF2, LEPROT, MYO1D, FNDC1, THSD7A, RRP7A, PTPN21, COMMD6, ZAR1L, SNED1, FBXL7, PTEN, NLK, ZC3H4, BHLHE40, RGS21, RRP1, EXOC2, LSAMP, YWHAZ, ZBTB18, MBNL3, RASD1, FREM1, VPREB1, NFATC2, SNTG1, YIF1A, LSM14A, ZSWIM8, ZNF862, HS3ST3A1, ENPP1, QPCTL, CLK3, CYTH3, MORF4L1, TIMM13, UROS, LETM1, WDCP, HCN1, EDNRB, DLGAP1, METTL2B, DCAF6, TESMIN, UQCRC1, HBS1L, ANK2, MIPOL1, DUSP22, ACSL4, FCGBP, AK3, SMPD1, VAV3, ZAP70, NAMPT, ZNF428, MYH14, KIAA1671, CHST11, WAS, ATP2C1, NOP9, COL4A1, DLG1, ADAP2, ANKRD17, TSC22D1, POLN, PXMP4, ZDHHC6, UMODL1, ZC3H12C, GATA4, ZNF664-RFLNA, CTNNA2, ELL, IMPACT, ZNF462, ADARB2, C1orf167, HSD17B12, NSD2, CDKN2A, ZBTB4, ZNF611, HNF1B, PRH1-TAS2R14, IL17B, BMPR2, OR8U1, AFDN, SGCZ, MINDY3, TRAPPC10, PDE8A, H2BC5, DENND1B, NEGR1, FOXK2, THRB, WDPCP, MYCBP2, ANKRD29, MRPL11, TTLL5, CHCHD3, UCHL3, TNR, H1-3, ZNF331, UNC13C, KLC2, RTN4, DOCK8, PCBP3, DNMT3L, UHRF2, SPECC1, RGS3, DCLK1, HLA-DRA, ASRGL1, ZP2, NALF2, CSMD2, PCYT1B, GABPB1, ADAR, PIK3R5, FYRD1, GALNT13, CD248, LSM7, SERINC3, HECTD4, ADAMTS9, VAV1, GMDS, PTTG1IP, SLC24A2, HSCB, SEPTIN6, GRIA2, JSRP1, VLDLR, CTDSP2, PAPPA, ANXA10, RRS1, MTSS1, USP9X, FMO3, HFM1, RBM19, ZNF763, ICE1, PRKCE, PTPRG, LRRC7, WDR47, ZNF416, CAMK2D, WSB1, FAM216A, MAD1L1, DDX21, RYR1, CSMD1, SEMA4C, RIMS2, USP2, CFAP99, SPG21, DOCK1, MBOAT1, ZP3, HMCN1, RELL1, BIRC6, SYNJ1, PSME4, NPAS4, NCALD, DGKK, ZCCHC4, H2AC8, UBE2G1, CARF, TECTA, ALKBH5, ZBTB35, ARRDC5, VPS33A, BTN3A1, ZNF438, CDH23, SLC25A29, H3C8, ZNF556, RPAP1, LMO7, LMNTD1, GADL1, TMEM151A, SEMA4B, CCM2, MARCHF6, MSMO1, GIMAP2, H4C6, TCERG1L, DHRS7B, MUC19, LEPR, TCF3, EXD1, HADH, ZACN, H1-5, WWC2, RASAL2, SAXO1, FLNB, CDKAL1, DRC9, KCND3, MSANTD4, ARHGAP10, CHP1, PATJ, COL6A5, LIPC, PEPD, MCMBP, ADAM15, ZNF786, LRRTM4, NEK3, ACTN1, PTCHD1, TOP6BL, TYW1, ACVR2A, USP28, GUCY2D, PEAK1, KALRN, PFKM, DHRS3, PAGE5, BBX, ZNF18, SLC5A3, RAB1B, PRKD1, ABLIM3, VCPIP1, MSH2, FANK1, EZH2, PRKCH, PDE7A, ARHGEF6, MAEA, RNF141, HMGN4, PPP1R21, LRRC49, ABCG2, GRIN2A, PCNT, POP4, RBM14, CHD2, ZNF420, INO80, STXBP5L, ARPP21, RUBCN, CD36, NCKAP5, CD58, ZSCAN26, VCX2, B4GALNT4, ITGA1, ANO6, RASSF3, ZNF598, FLCN, KRABD5, HSPE1-MOB4, AIRE, TOP3A, SLC25A51, LHFPL3, CSGALNACT1, CYP7A1, STX1B, CEP192, GABRA2, PFKFB3, STAMBP, HMHB1, MYO9B, ZNF703, MLLT10, ACSS3, AK5, MED16, DIP2C, SPTBN2, UBN2, NKAIN3, AK4, MTFR1, ZNF469, DCAF10, NCOA7, CALN1, CREBBP, FANCC, OR12D2, CDKN2B, AFF1, NOVA1, ZNF276, FOXO3, CHST3, DFFA, CNTFR, OR7A10, PDE11A, VPS41, SLC39A9, COL24A1, RPL19, FLII, RALYL, ADAMTS5, PBX3, STAG2, LMO2, RGS22, CD247, VOPP1, LDLR, ABCC1, ZNF700, NCAM2, SH3BGRL2, HLCS, UBR2, GSG1L, USP17L27, CYP4F12, ZNF16, PELI2, KIAA1549, ITGA9, MB21D2, ZNF638, ZNF585B, GET1, ZNF184, VTCN1, DYRK1A, HPS1, LUZP1, SMPD3, PAWR, ZNF684, EVL, ZNF70, HLA-DRB5, PACSIN2, EPB41L4A, WNK4, CTSE, CTNND2, PTPN13, FAM3C, PHKA2, SLC7A8, BCAS3, ZNF771, NFE2L3, CEMIP, KCNS3, USP17L30, PCYT1A, ALK, OPN1SW, PCNP, EPB41L5, UBE4A, PXK, MICU2, BCR, BANK1, ZNF843, ITGA2, USP25, CDH22, OSTN, BBS1, KCNV2, GHR, JMJD7-PLA2G4B, CYP2B6, GNL1, LLGL1, CYP20A1, INSL6, TENM4, PLEKHA6, TTC13, FAM3B, TBXAS1, SLCO1B3, GAB1, NDUFA7, ITCH, ADD3, CPEB3, PALLD, ARHGAP20, IFT74, RNF103-CHMP3, PKHD1, NR3C1, B4GAT1, SF3A2, IFTAP, SLIT2, ZNF446, BCOR, RRP1B, NDEL1, TIAM1, ZNF585A, CDKN3, WDFY3, ZNF664, DCTN6, LRTOMT, ZIM2, F5, POT1, PMM1, PITPNB, EHBP1, SYT7, MYBBP1A, SDCCAG8, ARNT2, ZNF385A, GAREM1, AP1B1, PTGDR, CAPN13, NOTCH2, ZMYM6, UQCRB, ANXA6, FBLN7, MCFD2, DOCK5, RCAN1, WDR12, UBAC2, BRWD1, KHDRBS2, PRKG1, USP17L20, DSCAM, GALNTL6, MEF2D, TGS1, ATP9B, H3C4, VPS9D1, PACS1, TMPRSS9, TNFAIP3, RBM3, NDUFAF2, LZTFL1, ARID5A, FBXO11, IFRD1, TRIM16, CUL3, RPTOR, DNAJC6, MED26, UBA2, BCAS1, NT5C2, DTNA, SALL2, MME, NR3C2, TXLNG, PRDM15, PCDH11X, ZSCAN2, USH2A, TTC34, LARGE1, CCDC148, DHRSX, ADAMTSL3, RUNX2, SS18, SLC29A2, LEF1, ADAMTS20, OXCT1, SLC16A7, LMTK2, CDC42BPB, NUTM1, POU2F1, UBE3C, TBC1D14, WRAP53, CSF1R, TBCD, TTC3, EXD3, CREB3L3, LEMD3, ELMO1, AKAP9, GRID2IP, ZFHX3, ST18, MRTFB, CWC27, KDM4B, H1-4, ARL15, CTSD, PLPPR1, TMEM255A, SLC22A15, ARHGEF10, TOP2B, ANKS1B, BMERB1, GLIS2, ZMIZ1, MCCC2, PDXK, ZMYM4, BSND, PPP2R2C, BTG1, UBXN7, DNAJC5B, COG5, PCCA, SEMA7A, ADD2, POFUT4, C1QTNF7, ZDHHC3, CYRIB, DOCK4, ARSD, USP33, DNAH10, LINGO3, RAD51B, GLO1, TNRC6B, HDX, DENND2B, TENT5C, ASIC2, MYBL1, SLCO1A2, SLC2A9, ZNF613, USP49, DNM3, PBK, EPCAM, ZNG1B, ATP6AP2, STK24, DCT, TACC2, LIMK1, NEBL, HNRNPUL1, CSRP2, CCDC87, ODR4, EDEM1, CNTN5, UTP18, ZNF500, HEMK2, IGF1R, NME7, PTPRC, RAB11FIP5, ZKSCAN8, NIM1K, TVP23C-CDRT4, XPO1, ANKRD24, DPP3, TACR1, OXR1, UTP14C, SGCA, RAI1, RGS2, SIK1, WWOX, FREM2, FSIP1, AGBL1, RO60, SLCO6A1, CLMN, ZBTB39, ZFAND1, DCC, PIK3C2B, TMEM132D, WNT10A, RPGRIP1L, MECOM, IKZF5, ATP10A, DPYD, PCMT1, TMEM196, AMH, CEP128, GARIN1A, CCDC82, NOP10, ZCRB1, STRIP2, HEXA, RIPOR2, NLRP5, FER1L5, WRN, MPRIP, ZNF10, ADAMTS12, UCKL1, H2AC7, ZNF81, PAN3, IGSF21, FBXL20, ASTN2, GORAB, USP17L29, KCTD1, C6orf132, KLF7, ZBTB49, RAP1GDS1, UQCRC2, ATP11C, GDAP1L1, LTK, NCOA4, LDLRAD4, ZNF578, SEC14L1, MAVS, NWD1, ZBTB7C, TBX19, HTR3B, TRIM9, NAALADL2, CCSER1, ZNF41, NLN, FAM221A, PACRGL, DAGLB, PRC1, WBP11, RABGEF1, GRB10, MYO3A, CDK6, NBN, NSD1, SEMA3A, ANKRD12, TSHZ1, MYO15A, THSD7B, BTLA, ARFGEF1, DNAH7, NALF1, LRRK2, KLF12, GRK4, STON1-GTF2A1L, ETFBKMT, CELF5, DMD, PPARGC1A, EIF2AK4, ZNF408, MAP3K1, FHOD3, NFIA, HNRNPC, KCNJ6, ZFHX4, ASF1A, EYS, NRXN3, ANXA2R, ADAMTS1, NTNG1, MED9, CACNA1E, CKAP2, ZNF532, EXT2, CDK19, NIPBL, USP17L24, HLA-DRB1, ZNF267, CUX1, SPAG17, NADK, KNG1, PXDN, JMJD1C, PRKAB1, OSBPL1A, CORIN, ASCC3, SCAF11, RGS7, CATSPERD, PIK3R6, CARMIL1, COPS3, CXCR4, HLA-DQB2, ZFP37, SYNPO2, NDST4, H2AC15, ZNF599, GTF2H3, MOK, EPHA3, THADA, MLF1, IGF2BP3, MAPKBP1, RBBP7, CNNM2, LRATD1, TP53, CALU, ASAP1, SENP7, PDZD2, C5orf34, MYO1E, MARCHF11, NXPE3, FAM163A, ZNF844, ZNF133, TTC28, CNTNAP2, RNGTT, GPR180, CNTN4, POFUT2, SYNDIG1, CYS1, IKZF1, AFF4, NRK, ZNF317, FOCAD, MEF2C, CELSR1, GID4, ZNF584, DHRS7C, HYDIN, ITPR2, RAD51AP1, CCDC126, MBNL1, NDE1, TOM1L2, SYNPO, NELL2, AK7, ANKRD27, VIT, SYT1, PTPRN2, FRMD6, MCUB, USP53, SKOR1, ATP5MF-PTCD1, TENM2, KIFAP3, TMEM38A, CRYM, HSPG2, ANTXR1, ESPNL, CDH12, PAK1, MARS2, PIK3C3, LPIN1, NCAM1, VWF, USP17L22, IQGAP2, USP34, NSUN6, DNAH6, ASB12, GATD3, IL1RAPL2, ZYG11A, GET1-SH3BGR, HAUS5, TEK, EGFL7, PHACTR1, HSPD1, ADK, ZFR, CDH18, LNX1, TDRD12, SLC39A8, ETV6, CDK14, ADAMTSL1, ZFPM2, ZNF442, GALNT10, ANKRD66, NUP42, LIMD2, AGRN, ARID2, TBC1D5, JMJD7, ASXL1, DPF3, SLC25A35, CHD6, ZC3H13, MPDZ, CHD7, TCF12, LTN1, COX10, CCDC136, RAB31, PKHD1L1, KIF16B, MYH8, CNTLN, PBX1, NDP, CEP89, TUT4, GADD45B, OR2L13, ANO2, MSI2, AGPS, BTN2A1, ITPKA, VN1R2, USP48, SLC35F2, CHKA, XRCC1, PGM2L1, SPMIP7, RIN1, STT3B, GYPC, CES1, CYYR1, SORCS3, AURKC, NOM1, MEST, WDR25, EMP2, GNRH1, DNAAF9, VPS26C, SPPL2B, PLEKHF1, INTS4, KMT2C, PIBF1, KCNN3, GPR161, WDR83, LAMTOR1, KIZ, PIGP, BACH1, RBM4B, KLRK1, MGA, ADGRL3, DPY19L4, SEMA6D, DENND5B, OPCML, DKK2, CBX3, CSTB, TRAPPC9, STARD13, ANP32B, ZNF141, PLA2G4B, SH3GL2, USP4, METTL24, CPQ, GDA, ABCA12, DYNC1H1, HIBADH, NLRP13, TRABD2B, TCF4, NTRK3, KCNT2, KLHL2, TNKS2, SEC23IP, TAFA1, ZNF57, FMO2, HSPE1, CEACAM4, BACE2, MYCN, MTMR8, VCPKMT, ALLC, PRKAG1, PTPRT, SYNRG, AK8, KCTD16, CDH7, BOLL, PJVK, RACGAP1, SLC24A3, DOP1B, DLEU7, GEMIN5, YIF1B, FOXP1, NIP7, USP37, CCDC152, MOB3A, KIAA0586, ZBTB20, MAP3K12, ATP6V0E1, QPCT, AHSG, USP17L19, NAP1L1, CNBD1, RAC1, MCPH1, CADM2, STAP2, ABRA, ZNF415, PTGR3, LRFN5, HSD17B3, SLX4IP, CNIH2, XPR1, PRKRA, SEMA5A, ZSWIM6, ATXN7, JAK1, ASXL3, TJP1, URB1, FRAS1, WRAP73, RPL3, MTAP, ZNF562, CRACD, CMSS1, CLIP1, ZNF641, NPAS2, ZBTB46, TRIM55, DYNLT2, TRAPPC12, ZNF419, COL12A1, HIVEP1, GRIK2, TM4SF19, ADCY2, ZNF665, BRD10, LIX1L, PLCH1, DNAH9, YBX3, GSG1L2, EP300, CPE, DCDC2C, SEMA6A, TMEM267, AMER1, ZNF146, HTR2B, RSPO2, VSTM2L, DMXL2, USP17L21, HELZ, GLDC, LCORL, NRCAM, CLNK, SUSD6, TXNL4A, VTI1A, MROH9, ZHX2, SREBF1, ZNF804B, SLC45A4, GPC6, PDK3, ADHFE1, GABPA, RNF111, TPK1, USP17L5, LATS2, STIP1, DLG2, ZNF780A, B4GALNT3, PIGL, MYC, COL4A2, COMMD10, SNRPD2, NDST1, SCN8A, ZC3H7B, LIMCH1, UQCRFS1, NRXN1, TMCC1, KIF13B, GPI, XRCC5, CA10, HDAC9, RORA, LRIT2, ADGRE5, USP17L28, ZNF292, BTN3A2, EBF1, TLL1, UTRN, LBX2, NFYA, GABRA3, DOCK11, TSHZ3, PTPRJ, SMIM3, PTPRM, CCL28, XCR1, UVSSA, SAMD12, NUB1, CDIN1, LRRC8B, KANK1, VASN, SGMS1, ZDHHC19, SPOCK3, SPTA1, KLRG1, UBAP1, ZNHIT2, TEX36, MBOAT2, TAFA2, VXN, CCDC158, GON4L, MATR3, YIPF1, ZNF384, EXT1, ROBO2, ZNF644, MGRN1, GYG1, BTN3A3, SHB, ZNF626, AFF3, CSNK1G2, EXD2, CER1, PIK3AP1, LRGUK, VSTM2B, DCHS2, FGF2, PABPC1, CHD9, LINC02210-CRHR1, ACYP2, DENND4A, HDLBP, COL23A1, IZUMO4, NOL10, SPRY3, FBRSL1, C8orf44-SGK3, PAX2, DSG2, PSMG2, LRCH3, STEAP3, RAP1GAP2, USP17L25, MRPS6, DOCK10, TREML1, LPAR6, PIK3C2A, JARID2, RGS19, FAM114A1, PAG1, CASP8, ZBTB3, AUTS2, USP13, ZNF662, FAM131C, BPTF, UBASH3B, FAM184B, A1CF, SPTBN5, NDUFA10, EDA, RPN2, H3C6, NUMA1, FUNDC1, TECPR2, VPREB3, OR8J1, GPN3, PDCD1LG2, WWP2, EPHA2, WNT10B, GALNT1, FBLN1, ZNF804A, POU2F3, KDM5A, DOK7, FSTL4, NOL4, GRIK5, JADE3, KDM6A, ANKLE2, BTBD8, AJAP1, AGL, ZNF570, CIDEB, MAGI1, FNIP2, TATDN1, CHSY3, SCAPER, ZNF124, FGF16, ASMT, RAG2, KAZN, ZNF350, ZNF347, YARS1, BCL2L1, HRH1, KCNH6, GZMH, DRC3, WSCD2, SIK3, DDX1, ZGRF1, ZSCAN29, SLX9, CADPS, PDGFRB, MRAP, IQCE, ZNF195, PPFIA2, JAZF1, CDKL1, H2AC16, ALOX15, ZIK1, BRCA1, HS1BP3, JAM2, GTF2E2, MRTFA, PRIM2, ZBTB37, DPP10, OARD1, TRAK2, DDX5, VWDE, HLA-DQB1, TMEM245, PELI3, BCLAF1, APBB2, FOXP2, ZNF407, TTLL1, RNF13, SELENOP, STK32B, NPM1, CPSF4, ZNF717, WASF1, ILRUN, NHS, ARFIP1, COMMD1, POLA1, PEMT, GNG12, GRIK1, TMEM178B, SETD2, GPATCH2, DLC1, KCND2, CFAP299, TENM3, DIP2A, SC5D, PID1, HIPK4, ERH, PGAP6, FAABTP, ABCA10, POFUT3, FGF1, ACO1, SPTLC1, PPP3CA, ZNF444, WNK3, ACOX3, SLC6A11, ABCA13, USP16, SECISBP2, ZNF721, RGSL1, TBL1XR1, FGF12, TP53BP1, DDAH1, HNRNPH1, TNPO3, POLR2F, SLC39A10, SSBP2, PLCL1, ARHGAP24, GPC3, KDM4C, ADCY5, STPG2, MYO18A, SLC26A7, SPATA31F1, NRF1, PLGRKT, DNAAF10, ZNF200, MAGI2, TMEM255B, ZDHHC22, SNX25, MEX3C, ZFYVE16, RBPMS2, NWD2, DEUP1, RB1, ZNF749, EGFR, ABL1, ZNF48, GULP1, ABLIM1, PHF21B, FARP1, LPAR5, VIPR2, EFCAB5, PTPN12, RHOU, WFIKKN2, VAT1L, NF1, CACNG2, FBN1, DNAJC1, RELN, CCDC3, PRKCA, TDG, DCAF7, MTUS2, ARFGEF2, KIF18A, ZFYVE28, SLC30A8, RABEP1, COLEC12, ZNF837, HELLS, FER, TBC1D31, HPCAL1, GATA2, SYN3, RNLS, RLN1, PDHA1, MOB4, FBXW10, BNC2, TARS2, PHF2, P2RY8, MCTP1, SEPTIN9, KIAA1217, DNAI4, SMG6, ZNF286A, H2BC15, GPC5, DEPTOR, ANK3, MACROD2, FLNC, COL21A1, CEP170, FAM20C, KRABD3, SMARCA2, OAZ1, CACNA2D1, ZSCAN5A, ZFP69, POLB, RANGRF, ZCCHC7, LIN7B, FBXW7, ZNF296, BBS9, RFX3, ATP8A2, NECTIN1, HUNK, STS, RYR2, IMMP2L, TAX1BP3, MN1, CACNA1C, ZFP57, PCSK5, PLA2G4A, GAS7, USP47, ERG, CD200, SCFD1, CLIP3, VSIG10L, ADAM10, MACO1, TMEM117, PUS7, ALG6, XAF1, FAT1, CCDC117, ATP6V1F, GDAP2, SDK2, ARHGAP31, ZNRF1, TAF5, CTBP2, TBC1D1, GXYLT2, REV3L, GALNT16, COL8A1, FBXL17, SH3RF1, HECW2, KLHL25, ZNF324, WAC, SPI1, PRKAR2B, TBC1D19, NCAPD3, KDM2A, CLDN14, DIXDC1, ST7, DCTN3, E2F3, CCNE1, KCNQ3, OSTM1, ATF7IP, YME1L1, H4C7, SLC2A3, NRG1, CARD10, ROBO1, DDX39B, SFXN5, ZNF132, ZNF713, MDFIC, ARID5B, B3GNT2, ABCD3, EML2, H3C7, TNFRSF14, CLASP1, ARB2A, ERC1, COL25A1, C1orf54, WDR6, ATF7IP2, LMLN, PTPRZ1, MEN1, CD274, WASL, EMC6, HERC4, PCDH9, ZNF75A, NXN, POM121, SH3PXD2A, ZNF20, ITGAE, NCOA2, CSDC2, NKAIN1, SLC45A3, RPS14, KIF6, HSPA12A, ABCA9, GRM3, SDAD1, RALGAPA2, SLC39A11, DOT1L, USP7, DSCAML1, SGCD, NR6A1, TXK, ZNF22, ZFAND3, STK38, ZNF284, PFKL, FERMT2, TYW1B, TPTE2, FAM193A, FANCL, ZW10, SFMBT2, LY75-CD302, ZNF91, NYNRIN, POLR1A, CD99, ZNF583, PUDP, MMP16, STON1, QSOX1, PRKD2, MFAP1, ANGPT4, MCCC1, YIPF4, ADAM7, RCAN2, OR8K1, ELP4, CFAP410, DAB2IP, GYS2, DNAH17, USP39, LINGO2, LDLRAD3, CBFA2T2, ZNF98, AGPAT3, ARAP2, SSH2, ZNF793, NUCKS1, CSMD3, DGKZ, C19orf12, PSD3, CERS6, WWC1, ZC2HC1A, CPEB1, ZNF534, PEAK3, DCDC1, TARP, ASH1L, USP11, GRIA4, ZNF630, WDR83OS, HMGCS1, BBS12, CIITA, ANKRD11, PCDH15, PLCB1, STIM2, EVA1C, NT5M, BTBD2, GALNT18, NTM, MED12L, CCDC88C, GRM7, RABEP2, ITGB4, DNER, GGT6, TPST1, NUDT1, NCAPG2, NUSAP1, SORBS2, SORCS1, PROCA1, WDR72, RAB20, TREM2, RASA3, ZMYM5, MAN1C1, OSBPL8, ZNF28, TSPEAR, ZDHHC14, DST, CCDC91, SV2C, DCN, SLIT3, COL18A1, CCS, ERC2, ZNF467, UCHL5, PCDH7, ACTN3, UHRF1, MARCHF1, PITPNC1, OSBPL3, CAB39, GABBR2, CDC27, DACH2, ITGA11, JAK2, CTNNA3, BMPR1B, TBCEL, PCSK2, PCMTD1, SCML2, SORCS2, DRG2, GPHN, INPP4B, ZBTB32, CGAS, SNTB1, ZMYND15, ZNF546, ZNF492, CBFB, PLD1, GZMB, CBFA2T3, ZNF83, PXDNL, MYH13, SIN3A, RBM4, STX2, RIPOR1, GRHL1, ARHGAP44, H4C5, CCP110, NCOA6, FAM220A, MED30, PTPN2, CHST8, ZKSCAN3, CHRM2, VPS37A, CNIH1, CRLF2, HSF2BP, ZNF354B, SDK1, FGGY, ZNF830, NECAP1, URB2, C19orf47, FTCD, ADNP2, SUPT3H, ZNF324B, MGMT, TMPRSS7, EIF4E3, ZNF383, ZBED8, KCNH7, COL22A1, ZSCAN5B, GLIS3, EPOR, USP32, TMEM144, SRPX, COQ10B, ZNF551, NAV3, USP43, CHCHD1, ZFPM1, ZSCAN4, PDE4D, PMS2, NDUFAF1, SPEF2, ESR1, STRN3, GNG7, BTN1A1, CCDC178, KMT2D, LAMA4, NCOR2, IKZF3, PLEKHG7, HERC1, ZNF354A, NPC1, POR, STON2, CFAP77, ZSCAN16, HIP1, XAB2, CFAP52, TVP23C, SHROOM4, BMP15, MTERF4, ZRANB2, CAMTA1, PARN, SLA, FIRRM, RIPPLY3, CRPPA, APPBP2, RBM14-RBM4, SPATA17, ZNF165, SLC14A2, MROH1, TBC1D9, RTCB, ZNF696, RBP2, KCNK9, AGMO, CCN4, ARPP19, C13orf42, ZHX1-C8orf76, ZNF488, NFIB, VPS37B, BACH2, KRAS, RBFOX1, POLR3E, OSBPL6, H2BC9, PAIP1, PMP22, RBPMS, GALNT14, TCF7L2, IPO11, DPP6, NSMCE2, MYT1L, RCC1, IL15, SEC24C, ANO3, PTPRD, MED24, MATN2, ACSL5, MYO5A, VAMP4, ZFYVE26, AKT2, SLC26A2, PPP1R1C, ZNF600, AHCYL1, ZC3H15, SCAI, PLD6, ZNF639, PARD3B, LAPTM4B, ZNF114, B3GAT3, RGS12, CACNA1B, KIAA0232, H4C4, FHIT, SBNO2, HS6ST3, CYP19A1, FRMD4A, WBP1, ATRX, BARD1, PTPRO, ZIC2, CCT8, VPS54, PALS1, GRIK4, CHGA, ARL8B, MAPKAP1, PPP2R5C, SERP2, OIP5, EWSR1, EXOC6B, VAPA, NUP50, GARIN1B, ZNF490, SLC2A13, KDELR2, SSH1, GPM6A, CFAP54, EML6, RAG1, MYOM1, ZNF468, DYNLT2B, SPTBN1, PIEZO2, TUBD1, PELO, NOL4L, ABCA5, IL12A, CNKSR3, DNAH8, IQCJ-SCHIP1, PHF12, ATAD2B, CEACAM21, ODF4, COL1A1, SNCAIP, EPN2, AP2B1, SEMA3E, L3MBTL4, FUS, ZBTB16, KCNMA1, THEMIS, ZDHHC24, SCHIP1, KCTD8, C8orf76, QTGAL, ABR, RPP25L, COL1A2, CACNA1A, TBC1D15, TRERF1, ZNF714, FGF13, ZNF799, TTC39C, TTLL12

Column: supp_gr.252106.119_Supplemental_Table_S8.xlsx-Supplemental_Table_S8-Unnamed_2
Caption: Supplemental Material
Genes (5): TERT, ALK, SHANK2, DLG2, ATRX

Column: supp_gr.252106.119_Supplemental_Table_S7.xlsx-Suppelemental_Table_S7-Unnamed_1; supp_gr.252106.119_Supplemental_Table_S7.xlsx-Suppelemental_Table_S7-Unnamed_48; supp_gr.252106.119_Supplemental_Table_S7.xlsx-Suppelemental_Table_S7-Unnamed_61
Caption: Supplemental Material
Genes (5): MYCN, CHST11, ZFHX3, ATRX, ALK
